Gene lists read by software from the paper's tables and supplementary files (Rummagene). Names were converted to human gene symbols, whatever the organism studied; row order is not kept.

Genes (60): ELF4, RFX4, GLIS3, FEV, REST, ZIC4, TGIF2, ETS1, ETV3, NHLH1, EGR1, ETV2, MSC, SCRT2, TCF4, E2F8, E2F7, TFAP4, EHF, SP1, E2F4, SOX4, PKNOX1, E2F6, ELF1, ETV1, RFX2, TCF3, ERG, RFX3, ID4, ELK4, ZNF740, SOX21, ELK3, ELF3, ELK1, MYF6, SNAI2, SOX9, ERF, TGIF1, SCRT1, ELF5, ZNF410, PKNOX2, ETV5, ZEB1, SRY, FIGLA, SP2, SOX8, GLIS1, ZIC1, ETV4, RFX5, CDX2, ZIC3, FLI1, GLIS2
Column: pcbi.1005249.s002.csv--GeneSymbol
Caption: cold-blooded vertebrates there were essentially no enriched motifs within NMI regions (see data in **S2 Table**)  Comparison of highest weighted 6-mers features from a trained string kernel SVM with known JASPAR core vertebrate motifs using the tool Tomtom.6-mers were ranked by average feature weight across 5 random splits of the genome into parameter tuning, training and test sets. The top 20 k-mers with the highest weight (contributing most to classifying a sequence as a NMI), and bottom 20 k-mers (contributing most to classifying the sequence as a non-NMI) were used. Only motif matches with a q-value less than 0.1 were kept. The Query ID consists of the position of the k-mer in the feature weight ranking, the k-mer sequence itself, whether it contributes positively or negatively to classifying the sequence as an NMI, and the normalized feature weight.(CSV)  Click here for additional data file

Paper: PMC5161304
